Paper: PMC7206807
Gene lists read by software from the paper's tables and supplementary files (Rummagene). Names were converted to human gene symbols, whatever the organism studied; row order is not kept.

Column: 13059_2020_2019_MOESM4_ESM.xlsx-ST4_U01_sigmat-NAME
Caption: 23, with the sorted sample transcriptomes used to construct a signature matrix (Additional file 1**4**)  Table S4. CIBERSORT signature matrix derived from RNA-seq of sorted populations from adenocarcinoma and SCC. Separate signatures were used for malignant cells, pan-NSCLC for fibroblasts, endothelial cells, and immune cells
Genes (626): GIMAP6 COL1A1 PCDH17 MPEG1 GDF15 PODXL NTS RAPGEF4 AEBP1 CALCRL SCEL PIGR RGS1 ADAMTS12 NCKAP1L FAP SVEP1 GRHL2 SPRR2A KIF26B RASIP1 RAMP3 IGFBP5 CCL18 FGR UGT1A7 S100P IRF6 BPIFA1 EMCN LAMA2 HYAL2 LMO2 VSNL1 CAPNS2 DLL4 S100A7 CD53 MUC1 SPARCL1 CERS3 MOXD1 NTRK2 FERMT3 UPK1B SLC6A8 SLCO2A1 SERPINB5 NCOR2 ADGRL2 AGR3 CAPN8 MLPH COL16A1 SMIM22 TMEM255B FSTL1 TSPAN7 SLC11A1 SLPI ITGA11 FMNL1 PTGDS DSC3 ITGAM PDGFRA NOS3 IL1RN CSTA FBN1 GBP6 FAT2 F2RL3 LMO3 IL1B DSG3 STEAP4 ESM1 MET FGF7 PLA1A SCGB1A1 GSTA1 CXCL12 ATP13A4 LAMP3 ITGBL1 FNDC1 CXCR4 KRT15 TOX3 TNFAIP6 MMP7 FMO2 CLDN3 GIMAP4 CPXM1 CD48 KRT6B G0S2 GXYLT2 LTF KRT8 RAPGEFL1 CD37 CKMT1A APOC1 CGN IL2RG CP IQANK1 NRN1 PRELP SCGB3A2 CLEC1A ITGB2 COL14A1 NKG7 C5AR1 PON3 GJB3 ANGPT2 VCAN ITGAX FCGR2A ENPP2 LRRC15 CD69 PALMD NECTIN4 RNASE6 TM4SF18 CCL3 CLEC5A ADCY4 C3AR1 CD163 LAMC2 MARCO GJB5 CD34 EHF ACE TACSTD2 C19orf33 OLR1 GPNMB CTHRC1 ITM2A ANXA8L1 DOCK8 RAMP2 ASPN GREM1 TSPAN1 RHOJ SERPINB3 TMEM45B S100A8 WNT7B COL1A2 CDKL2 SACK1C DUSP2 FZD4 SLA PLEK COL3A1 MSLN ARHGAP29 SUSD2 S1PR1 GJB2 GNLY LILRB2 MGST1 CPA3 KLK10 BICC1 CD93 CRISPLD2 F8 RAC2 LTBP2 ZNF385D CPZ SAMSN1 TDO2 TAGAP BPIFB1 MSR1 FCGR3A CAVIN2 KDR AKR1B10 ECSCR SULF1 LGALS7B C16orf89 CST7 SCN7A ADH7 C1orf162 HCLS1 FBLN2 VGLL3 MMRN1 FCN1 NCF4 TMPRSS2 CXCL17 OLFML1 S100A14 FPR1 SFRP2 PRRX1 OCLN ROS1 PREX2 CCL4 FOLR1 CCL5 LAD1 AQP9 TRIM29 TPSAB1 EGFL7 ERBB3 THBS2 MS4A6A TMEM125 C1QC TMPRSS11D GPR87 TSTD1 TNS4 TP63 SFTPD RHOH ADH1B AQP1 AOC3 PLEKHH2 PDZK1IP1 HECW2 CST6 MS4A7 LST1 ITGAL CCL19 FLT4 GJB6 PRSS8 NCF2 NTM NOSTRIN SELPLG NR4A3 ZNF750 NR5A2 MMP11 ESRP2 CDH1 MYCT1 LOXL1 CD3E MMRN2 MRC2 SLC34A2 GOLT1A TNF COL5A1 APLNR SELP DDR2 DIO2 LCP1 SAA2 PODN HAS3 SPINT1 CSF1R IGSF3 ROBO4 HEYL FMOD PLS1 BCL6B ACTA2 MAL2 EDNRA APOD LIPH ADAMTS9 CAPN13 CYBB PEBP4 DYSF IL10RA ANGPTL2 COL12A1 CLEC3B PECAM1 IL3RA EDNRB ABCA3 DPT DCN FAM107A SPRR1B SPP1 COL10A1 NAPSA DNAH5 CA9 KRTCAP3 RORC CYYR1 PLVAP GIMAP5 AIF1 SPARC PRKG1 TMC5 MGP IRF4 FERMT1 CCN4 CD52 CCDC80 HLA-DQA1 B3GNT3 LY6D IGFBP7 SLIT3 SERPINF1 PI3 LIMS2 COL6A2 FGFR2 CD84 CD2 SDR16C5 EGFL6 BTNL9 XAGE1B SFN OLFML2B NLRP3 SPNS2 ANTXR1 CCL3L3 FGFBP1 AMY1C MALL JAM2 TGFB3 DHCR24 JAML SHE HSPA12B MYLK HCAR2 SGIP1 DMBT1 DAPL1 MFAP2 ADAMTS2 SEMA3F FLT1 SACK1B MXRA8 TMEM119 CCL14 GIMAP8 SLC6A14 FCER1G AGR2 SLC44A4 MACC1 HTRA3 CORO1A ELF3 AKR1C2 SHROOM4 AQP3 DDR1 COL4A1 CDH5 RAB25 SELE DACT1 SOX15 SCARF1 PARD6B LILRB4 COL8A1 CLDN4 HCST CA12 TIE1 BCL2A1 TBX4 ADAM12 LAMA3 ALOX5AP CYP2B6 CD24 ADGRF1 GPR183 SOX17 COL15A1 CLDN5 GNG11 KRT19 C1QB SOX18 KRT13 MRC1 ANO2 CTSE BNC1 AKR1C3 SOX2 PTHLH GPR4 MNDA FYB1 AKR1C1 GPC6 PDGFB PARVG CDH11 PDE2A EPCAM HAVCR2 CALML3 CD83 EXOC3L2 PTPRZ1 DKK3 XAGE1A KRT7 SOX7 HOPX CYTIP ACVRL1 SMPDL3B AQP4 PPP1R14C RARRES2 SCNN1A ABCA13 LSP1 FXYD3 CXADR MCAM SHANK3 LDB2 GPX2 PIK3R5 CLDN1 SRGN CCL4L2 PCDH12 GIMAP7 GPR146 FN1 PTPRB INHBA BGN LCN2 NBL1 SFRP4 AZGP1 LAIR1 TSPAN18 MFAP4 KRT18 GFPT2 LAMB3 C1S C2CD4B SFTPA1 C11orf96 SERPINA1 ABCA6 ISLR LTB EVI2B SGPP2 ARHGAP9 WFDC2 CD86 ALDH3A1 NECTIN1 POSTN LYZ SH2D3C SCGB3A1 PGC TBX5 COL17A1 SFTA2 FCN3 COL6A1 C1orf116 SERPINB13 KRT6A GJA5 KRT5 RHOV ICAM2 APOLD1 UGT1A6 NOTCH4 VWF CYP2S1 ITGB6 COL5A2 ENG TPSB2 LRRC32 SHROOM3 DSP CD300A MXRA5 SPON1 TFAP2A VSIG4 NKX2-1 BIN2 CDH3 STC1 SLIT2 ARHGEF15 CEACAM6 CLEC14A OLFML3 FOXE1 FBLN1 COL6A3 PDLIM3 SASH3 CD248 ACKR1 CLDN7 SFTPC C1R CLCA2 C4BPA KRT17 PDGFRB OSM LUM CTSK CLMP WDR72 ESRP1 C1QTNF5 IKZF1 CEACAM5 PDZRN3 SFTPA2 DIPK2B CCL11 KRT14 ESAM PITX1 LAPTM5 LSAMP RRAD TYROBP DOCK2 RBP7 RHCG DPP4 IL33 THY1 CALD1 CCL21 S100A2 TLL1 TMPRSS4 GPRC5A GLT8D2 PCOLCE GZMB SDC1 PTPRC FPR3 CKMT1B TEK LYPD3 MUC5B FLRT3 AFAP1L1 MMP2 ARHGEF38 LYVE1 PKP1 KLK11 COL11A1 ANXA8 C1QA ADGRL4 FGD5 FOXA1 SELENBP1 DSG2 DOCK10 TAGLN SFTPB ERG EMILIN1 WAS KRT16 PERP KLF5 FGG ALOX5 SLC2A1 PRSS2 CLIC6 ECM2 EDN1

Column: 13059_2020_2019_MOESM7_ESM.xlsx-ST7_cell_types_expressing-Ligand
Caption: to be consistent with the criteria used by FANTOM5 (Fig. 2b and Additional file **7**)  Table S7. Number of populations that highly express ligands and their receptors in adenocarcinoma and SCC. A cut-off of TPM > 10 was used for comparison with the original FANTOM5 study
Genes (702): SEMA7A SFRP1 TNFSF18 NXPH3 BMP6 PDGFC NPPB ANGPT4 LHB HP MMP7 SCGB3A1 LGALS3BP SHH MMP1 DSCAM LRPAP1 DHH COL4A4 IFNL3 NXPH1 NPVF FBLN2 EFNB3 TGM2 IL10 SEMA4D HGF COL4A5 UTS2B MST1 ADIPOQ SERPINE2 DCN EDN2 NDP FGF2 NID2 CTF1 PROK1 CSF2 CD5L PSAP VCAM1 SEMA4C GAL COL6A1 REN TNFSF10 CRP CD40LG SFTPD JAG1 TF EFNA2 ITGB3BP HHIPL2 PAPLN PNOC ADAM10 EFNB2 TIMP1 AGRP VIM SST IL26 APP LACRT CD55 CALM3 KITLG NLGN2 C1QB COL1A1 NTN3 CCL16 A2M COL6A3 IL4 COL3A1 APLN OSTN IL17A SEMA3B FIRRM IL17F AZGP1 ANGPTL3 SEMA6D ZG16B KISS1 LPL IL25 FGF11 TFPI LAMC2 ACE ICAM5 CCL17 RTN4 MMP2 NCAM1 NLGN3 LAMA3 SELPLG DLK2 ANGPTL4 NMS C1QTNF5 PON2 GH1 CCN1 ALB AFDN BMP5 IFNA8 WNT1 LYZ CALM2 ANGPT2 NTF3 BMP4 CXCL16 RBP3 NTN1 MMP9 CXCL1 MDK GZMB COL9A3 TSLP DUSP18 IL31 IL27 TNFSF4 IL34 SERPING1 RSPO1 VEGFC CD70 IFNA2 NTN4 YARS1 PTN CCL1 UBA52 PPY FAT4 CXCL11 MBL2 IAPP EREG SLIT1 CRH CCL3L3 FGF10 NGF TNFSF14 INHBC OLAH LTA SFTPA1 SFTPA2 TGFB2 SORBS1 MFAP5 IFNG PSPN NMU ADM IFNA6 ALOX5AP EFNA1 PROS1 FGF16 ADAM12 WNT3 INHBB FLT3LG AGRN FGL1 PMCH FGG SPON2 XCL1 TIMP2 VCAN FGF18 PROK2 FGF9 DEFB103A CORT RGMA GNRH2 FGF17 MFAP2 CSH1 IL2 SCGB3A2 EBI3 IL13 INHA CSHL1 LYPD3 EFNA4 WNT7B PODXL2 IL12B PKM TNC TSHB FARP2 FGF13 COL9A2 OXT TGFA THBS1 CP IL24 CCL18 SEMA3D TRH F7 F12 HSP90AA1 AREG NRTN BMP2 LIPH UCN2 LRP1B HAS2 IGF2 CCL4 SEMA4B TNFSF8 BDNF CXCL9 COL5A3 TNFSF15 GPC3 ICAM2 SEMA3G MIA PI3 OBP2A CD14 CGB8 BGN SERPINA1 C1QA TNFSF11 INSL3 DLL3 CLEC3A CD24 RSPO2 F8 ITIH2 RNASE2 COL2A1 IGFL2 ICAM3 GAD1 RLN1 ANGPTL1 GNAS CUBN FGF3 TIMP3 CXCL6 CCL27 NRG1 PTMA ANXA1 GPHA2 RIMS2 EPGN MSTN LPA IGFBP4 FGF4 PLG LY6G5C IL20 TAC1 CEL TNFSF13B WNT11 THPO JAG2 IFNB1 EFEMP1 LY86 MFNG IL9 IL1B HMGB1 FGF21 GHRL CSH2 HCRT COL11A1 IL22 MEPE RARRES2 SEMA4F VASP SEMA3A RSPO4 PGF CXCL2 CXCL13 IFNA17 SPINT1 CCL7 GDF10 HSPG2 CD34 CFH LAMB2 SLIT3 CCL19 EGFL8 NTF4 IHH MELTF SEMA4G AHSG FGF19 GDF9 CCL26 FGF8 LAMA1 LEP IGF1 NRG4 GNAI2 CNTN4 FGF23 INS RPH3A IL3 FGF5 HLA-G CXCL3 CCL3L1 TNF PDYN WNT4 HLA-A PTHLH CCL8 ADAM17 IL19 PIGF MUC7 UCN GAS6 GPI MMP12 NTS GCG PLTP TG CCL28 F2 ADAM28 RAET1E DKK2 FSHB QDPR IL12A KNG1 IFNA14 COL14A1 SERPINE1 SEMA5A THBS2 DEFB1 FGF22 CTHRC1 EGF OSM IL17B BTC CLCF1 NPW SPINK1 C4B CSF3 ICAM4 NUCB2 TAC4 EFNA3 C1QTNF1 IFNA4 NPPA PDGFB RBP4 MLN C5 NPB VEGFD APOD FGF12 FGF6 P4HB NPFF C6orf15 TCTN1 PROC UCN3 CAMP SERPINC1 AVP WNT16 IBSP IL21 L1CAM COL8A1 NTNG2 CCL21 CCL24 BTLA LAMC3 GRP CCL13 S100A8 IFNA16 FBLN1 FGA CCN2 EFNB1 WNT2 TGFB3 WNT3A WNT5A PRL LTB SEMA3C COL7A1 EDN1 FGF14 GDF7 SCT EDIL3 IL11 SYTL3 RSPO3 EPO GNRH1 SERPINA7 LEFTY2 TGFB1 ULBP2 PDX1 ADAM15 CCL3 LTF MUC2 COL4A1 FGF7 IL1RN PTGS2 TAC3 FBN1 NODAL CALR EFNA5 HSP90B1 COL18A1 CXCL5 COL6A2 IFNW1 MMP13 PLAU PENK F11 NID1 SEMA3E APOE ORM1 TPH1 BCAN CLEC11A B2M SAA1 TNFSF12 RPS19 CELA3B IFNA7 PRLH MFGE8 CHAD BMP8B CCL11 GDF6 ECM1 PLA2G10 IL5 GDF2 RELN COL1A2 SOST FGF1 LAMB1 LIF IFNL2 IFNA1 PRSS23 EFEMP2 COL9A1 AMH PSEN1 CNTF INHBE IL18 APOB S100A9 VEGFB CXCL12 RIMS1 SHANK1 COLQ LCN2 CX3CL1 PDGFD TCN2 AMELY SPP1 CCL5 HSPA1A RGMB FN1 CCL22 CCL15 MADCAM1 SEMA4A GIP NLGN1 LIPC SEMA6A LAMC1 CALM1 CALCA LAMA2 FGF20 HEBP1 PCSK9 CFAP276 RLN2 EDN3 GDNF IL1A GALP NRG3 DEFB4A LTBP1 GAST PLAT HLA-B HLA-E CXCL10 F9 ADAM9 COL4A6 IL6 RLN3 KRTAP4-12 SCGB1A1 NPY ADM2 CPAMD8 GUCA2B IFNA5 VEGFA ADAM23 LTBP3 POMC INHBA XCL2 FGB PTH2 HBEGF WNT7A C4A CRIPTO TNFSF13 IFNA13 F10 IL16 CGN HRAS LAMA5 MYOC DKK1 IL38 HLA-C NXPH2 NMB COL4A3 CSF1 PIP IL7 CGA IFNL1 BMP7 GSTP1 ADCYAP1 IL23A PRND GUCA2A OLFM2 PDGFA ANOS1 ADAM2 CCL25 VWF FASLG PTH CCK GH2 ARF1 BMP15 GNB3 CNTN2 C4BPA LCN1 DEFB4B BST1 INSL5 CCL23 GHRH CXCL8 IFNA21 IGFL1 GDF11 COL5A2 PF4 DLL1 VTN APOC3 PPBP GREM1 NPPC CCL14 NPS BMP10 DLL4 AANAT DEFB103B ARTN QRFP FST SLIT2 IL15 CDH1 NRG2 PODXL LAMB3 HRG ANGPTL2 AMELX OMG SLPI F13A1 KLK3 PDAP1 NPNT HDC SEMA3F LIN7C IGFL3 C3 FCN2 CALCB IFNA10 SHBG AGT DLK1 COL4A2 NAMPT BMP3 NTNG1 GDF5 ICAM1 MATN1 PTDSS1 COL5A1 LAMA4 ZP3 PYY EDA TNFSF9 UTS2 CCL20 CCL2 VIP ASIP NCAN ANGPT1

Column: 13059_2020_2019_MOESM7_ESM.xlsx-ST7_cell_types_expressing-Receptor
Genes (690): ADCY9 CDH6 GP1BA SLC18A2 PRLHR GPC5 GFRA1 ADGRL1 SELL MCHR2 PLD2 CXCR5 NPR3 RXFP4 FZD1 GHSR IL1RAPL1 SLC45A3 TLR6 UNC5D FZD6 NPR2 ITGAL TIE1 TACR3 CACNA1C LRP5 IFNLR1 MUSK SSTR4 EDAR ADGRL2 NTRK2 TNFRSF9 CD79A CRHR2 ADIPOR1 GPR135 KCND1 CD82 COL17A1 LGR6 ITGB8 ENG CLEC4M CCR3 GLP2R CLDN2 NPSR1 P2RY12 EDNRA OLR1 MYLK2 NRCAM BDKRB2 LPAR2 PTGIR NRP1 KCNQ5 KLRK1 NECTIN1 CD5 LILRA3 FAP KCND2 ADCY7 APCDD1 CCR9 IL10RA IL18R1 EPHB3 PLXNC1 LMBR1L IFNAR1 ROBO3 CD72 NRXN1 AQP6 TNFRSF4 TLR7 FXYD6 SDC4 ALOX5 TNFRSF18 ITGB2 KIT COL13A1 GHR LSR NPTN PTPRD TNFRSF10A MLNR CATSPER1 ROBO2 NPY5R KCNJ15 GRM4 GFRA4 GPC1 PLXNB2 ADCY8 CMKLR1 ACVR1C IL4R TRHR OR1G1 AGTR1 IL9R FPR3 ITGA1 GRM1 RXFP1 NPY2R MYLK IL21R TBXA2R CCKAR DYSF DDR1 SCN8A ITGAD CSF2RA IL22RA2 AVPR1A C3AR1 CD19 ASGR1 CD44 FZD10 HTR2B TRPC3 CCRL2 CD81 TLR1 TNFRSF6B PECAM1 EDNRB LPAR4 ITGA10 ADRA2B EPHA3 CCKBR SORCS3 HLA-F NOTCH1 THBD SSTR1 GHRHR C5AR2 CD93 KISS1R CD1A INSR PLXNA2 MCAM MOG EPHA4 GRM5 HTR2C ADIPOR2 ART1 CD151 HJV CCR2 CNTN1 ASIC3 CDH2 SDC3 IL36R AMFR EPHB2 MTNR1A GUCY2D CD1B HTR7 CHRM1 IFNGR1 GALR3 GIPR RPSA CD3D TNFRSF10D IL1RAP BDKRB1 ABCA1 ROBO4 IL31RA CALCR HTR1E NPFFR1 GABBR2 RAMP3 OSMR IFNAR2 GPR162 HHIP S1PR5 IL15RA PLSCR4 SIRPG NOTCH4 SLC16A4 LHCGR DRD4 ITGA5 ADRB2 CDH5 SMO TNFRSF8 CDH19 IL17RA AGR2 IL20RA MRGPRX1 MPL MARCO KCNQ1 CD177 OPRM1 BOC GPR37 ERBB2 CXCR4 LY6G6C NPY1R SCN4A GRIN2C LINGO1 C5AR1 TGFBR1 PLPP6 CD9 GFRA3 NPBWR1 LILRB1 KEL GLP1R HTR5A KCNQ3 LRP11 PTH1R KIR2DL3 TNFRSF19 CDON ACVRL1 FLT1 MFRP LPAR3 IL13RA1 RHBDL2 TNFRSF14 CD47 NRP2 TLR5 CHRM3 ITGA6 ACKR2 EDA2R HRH1 DCHS1 IL18RAP MRC2 LRP4 MC2R ITGA7 ROBO1 ADGRL4 CD36 SCARB1 RYK TLR2 RAMP2 PDGFRB FZD7 HTR1F NECTIN3 ZNRF3 NTSR2 ITGA9 ACVR1 IGF1R F11R GALR2 RXFP3 CXCR1 F2RL1 HTR4 LYVE1 ITGAX ITGB7 ITGB1 LGR4 HCRTR2 KCNN4 SLC9C2 CALCRL TNFRSF21 NTRK1 CD28 ACVR2A LILRB2 OCLN CSF2RB PROKR2 PTH2R FAS BMPR2 PLXND1 AQP1 PTPRS OGFR PLA2R1 SLC40A1 FCGR1A ITGA11 GCGR TMEM67 LDLR ADGRB2 HRH3 TMPRSS6 HTR6 TSPAN1 GRIN2D MIP LRP1 CHRNA4 MC5R FLT4 FZD8 AMHR2 IL12RB1 CXCR3 DPP4 NRSN1 LRRC4 NOTCH2 SDC1 FLT3 CNR1 DCC LRP8 TFRC AXL LGR5 CMKLR2 ESAM CDH7 LIFR OXTR EPHA7 IL27RA EPHB6 ITGA4 PLXNA1 S1PR4 TGFBR2 TNFRSF11B CD27 CX3CR1 EPHA1 PGAP6 HTR1B GPR37L1 IL20RB KIR2DL4 DDR2 LRRC4C ITGA2 GUCY2C QRFPR TNFRSF13B ITGAM NT5E EPHB1 UTS2R PTGDR2 IL1R1 IL2RA CNGA2 EPHA5 CNTNAP2 TRAF2 ITGB4 HFE PTPRG IL5RA TRAF3 MERTK TNFRSF17 SCN10A IL13RA2 HRH4 SORT1 DCBLD2 ASGR2 IL23R ATP6AP2 ADCYAP1R1 SLC17A7 NMBR PTPRU ATP1A3 EPOR CNTNAP1 NTSR1 KCNJ10 GNRHR PLXNB1 IL6ST TNFRSF13C IL2RG PDE1A PTGDR SCARF1 ACKR5 VIPR1 LY96 VLDLR SCN5A ADGRG1 OPRD1 PLXNA4 CAV1 TNFRSF25 DRD2 P2RX7 ADRB3 GP6 CCR1 SLC5A11 DLK2 TSHR VANGL1 CLDN4 CSPG4 OPRK1 MCHR1 LTBR IL7R CD63 CACHD1 LPAR1 PLAUR GPR39 ATRN SSTR3 SCTR NEO1 MAGED1 HCRTR1 SORL1 KCNJ4 FGFR3 GPC4 SELP TNFRSF12A LRP2 PDE1B TEK CRHR1 CXCR2 GFRA2 MAG GRPR FZD4 CD4 AVPR1B JMJD6 UNC5B SIRPB1 ADRA2A PHEX ALK ROR1 BMPR1A NOTCH3 NPFFR2 ITGB3 BEX3 KLB TGFBR3 IL6R GP1BB KIR2DS4 CD48 KREMEN1 CXCR6 TYROBP IL17RB GJB2 SLC2A2 KIR3DL2 SSTR2 ACKR3 CD109 CCR8 KDR FSHR PTPRA FZD9 IFNGR2 LAMP1 ST14 RAMP1 ADORA2B TNFRSF10B APLP2 KLRC2 PTPRM P2RY14 ROR2 TMEM222 CLEC2B ERBB4 MC3R CD247 ITGA2B ITGA8 PDGFRA ACKR1 HTR1D TACR2 CCR6 MC4R CRLF1 IL3RA IL11RA RTN4R GRM3 SLC16A2 UNC5A PTPRB TLR4 SELE KIDINS220 NPBWR2 KREMEN2 PDE1C EPHB4 TACR1 FGFR2 AVPR2 IL1R2 TNFRSF10C PLGRKT NTRK3 FZD3 KIR3DL1 BMPR1B CLEC10A GYPE PVR APLNR PROCR CD46 BCAM NMUR1 NGFR ITGAV F3 OR1E1 ADCY1 IL10RB CSF3R IGF2R NCSTN TRPC5 TLR9 CELSR1 CCR4 PTPRF HRH2 CR1 GP9 PLXNB3 ACVR1B S1PR3 CCR10 FPR2 PLXNA3 FGFRL1 VTCN1 CCR5 TREM2 IL22RA1 NRXN2 CFTR MTNR1B CSF1R UNC5C KLRD1 ADORA1 PTCH1 EGFR AGTR2 XCR1 ITGB6 SSTR5 PTCH2 SLC18A3 HTR2A MAS1 GPR75 NCR3 EPHA2 MMP24 TYRO3 ITGA3 CDH10 STRA6 HMMR ERG28 SIRPA FZD2 OPRL1 NPR1 MC1R FPR1 NPY4R RXFP2 IL2RB SDC2 PGRMC1 F2RL2 BAMBI MRGPRX2 LRP6 NMUR2 F2RL3 IGFLR1 KIR2DL1 MET KLRG1 MST1R F2R EPHA8 GPC2 FZD5 FCER1A IL17RC ERAP1 ERBB3 TNFRSF1A SLC44A5 NECTIN4 CCR7 TNFRSF11A CNTFR GPIHBP1 RHAG PRLR CD53 ACKR4 CANX GRM7 ITGB5 CD180 RET HTR1A TNFRSF1B ORAI2 SLC37A1 ITGAE ACVR2B KLRC1 RTN4RL1 GALR1 TFR2 PTPRZ1 GPR151 MGRN1 EPHA6 S1PR1 FGFR4 CD40 CD3G PROKR1 IL12RB2 VIPR2 IFITM1 ADGRE2 CD74 NECTIN2 KCNA3 BRS3 FGFR1 NRXN3 LEPR
